Paper: PMC7550530
Source: Rummagene, which extracts columns of genes from supplementary tables. Genes are given as human symbols even where the study used another organism, and not in the table's order.

Column: Data_Sheet_1.CSV--symbol
Caption: first analyzed the genes correlated with HNRNPA2B1 expression in ESCA patients using TCGA data (**Supplementary Table 2**)  Click here for additional data file
Genes (1859): A2M, A2ML1, A4GALT, AADAT, ABCA4, ABCA6, ABCA7, ABCA9, ABCB5, ABCC2, ABCC6, ABCC9, ABCG1, ABCG2, ABCG4, ABCG5, ABHD5, ABI3BP, ABLIM1, ABLIM3, ABTB3, ACE2, ACER1, ACKR1, ACLY, ACMSD, ACOD1, ACOT12, ACP6, ACR, ACRV1, ACSM2A, ACSM2B, ACSM3, ACSM6, ACTA2, ACTBL2, ACTC1, ACTG2, ACTL8, ADAD1, ADAM18, ADAM30, ADAM33, ADAMTS16, ADAMTS8, ADAMTSL1, ADAMTSL3, ADAMTSL4, ADAMTSL5, ADAP2, ADARB2, ADCY2, ADCY5, ADCY8, ADCYAP1R1, ADGB, ADGRB1, ADGRB3, ADGRD1, ADGRD2, ADH1B, ADRA2C, ADRB2, AFF3, AFM, AGMAT, AGXT, AGXT2, AHNAK, AHSG, AIF1L, AIRE, AJAP1, AKR1D1, ALAS2, ALB, ALK, ALKAL2, ALOX12, ALOX12B, ALS2CL, AMBN, AMBP, AMDHD1, AMER2, AMER3, AMHR2, AMOTL1, AMPH, AMTN, ANGPTL1, ANGPTL4, ANGPTL7, ANK2, ANKIB1, ANKRD1, ANKRD30A, ANKRD30B, ANKRD30BL, ANKRD35, ANKRD37, ANKRD61, ANLN, ANPEP, ANTXRL, ANXA1, AOC3, AOX1, APELA, APLP1, APOA2, APOA5, APOB, APOBEC2, APOBEC3H, APOC3, APOH, APOL5, AQP5, AR, ARGFX, ARHGAP10, ARHGAP11A, ARHGAP20, ARHGEF25, ARHGEF39, ARL4D, ARL5C, ARLN, ARMS2, ARSF, ARSL, ASAH2, ASB11, ASB15, ASB2, ASB4, ASB5, ASB9, ASCL1, ASPG, ASTN1, ASZ1, ATG9B, ATOH8, ATP10A, ATP13A4, ATP1A2, ATP1A3, ATP2B2, ATP4A, ATP4B, ATP5MF-PTCD1, AURKA, AZU1, B3GALT2, B3GNT4, B3GNT6, B3GNT8, B4GALNT2, BAAT, BARHL2, BCHE, BECN2, BEND2, BEST3, BET1, BEX1, BGN, BHLHE22, BHMT2, BIRC7, BLK, BMP3, BMX, BNIP3, BNIPL, BOC, BRCA1, BRINP1, BRINP3, BRS3, BTN1A1, C12orf71, C14orf132, C17orf78, C18orf63, C1QTNF9, C1orf105, C22orf23, C2CD4C, C2orf78, C2orf80, C3orf18, C4A, C5, C5orf47, C5orf52, C6orf132, C6orf15, C7, C7orf57, C9orf153, CA1, CA12, CAB39L, CABP1, CABP5, CABS1, CACNA1C, CACNA1G, CACNA1H, CACNA1S, CACNA2D2, CACNG3, CACNG4, CACNG6, CADM3, CALCA, CALCR, CALD1, CALN1, CALY, CAMK2B, CAPN14, CAPSL, CASQ1, CASQ2, CASTOR1, CATSPERQ, CAVIN2, CBFA2T3, CBLN1, CBX3, CBX7, CCDC150, CCDC175, CCDC192, CCDC198, CCDC27, CCDC34, CCDC69, CCDC70, CCDC73, CCDC80, CCDC83, CCL19, CCM2L, CCN4, CCN5, CCNO, CCR10, CCR7, CD164L2, CD200, CD207, CD22, CD248, CD36, CD48, CD5, CD52, CD5L, CD79A, CD79B, CDA, CDC20B, CDC6, CDH18, CDH23, CDH7, CDH9, CDK6, CDO1, CELA2A, CELA3A, CELA3B, CELF2, CELSR1, CEND1, CENPE, CENPK, CES1, CFAP107, CFAP206, CFAP210, CFAP276, CFAP300, CFAP43, CFAP52, CFAP61, CFAP77, CFAP97D1, CFD, CGA, CGNL1, CHADL, CHD5, CHGA, CHL1, CHRDL1, CHRM5, CHRNA4, CHRND, CHRNE, CHST8, CIDEA, CIDEB, CILP, CIMAP2, CIMIP6, CIP2A, CITED2, CITED4, CLCA1, CLDN11, CLDN12, CLDN14, CLDN5, CLDN6, CLDN9, CLEC10A, CLEC3A, CLEC3B, CLIC3, CLIP3, CLRN1, CLTCL1, CLVS2, CLXN, CMA1, CNBD2, CNDP1, CNFN, CNGA3, CNN1, CNTFR, CNTN6, CNTNAP1, CNTNAP3, CNTNAP3B, COL11A2, COL14A1, COL16A1, COL4A4, COL5A1, COL6A2, COL6A3, COLEC12, COLGALT2, COMP, CORO2B, COX7A1, COXFA4L2, CPA2, CPB1, CPE, CPLX2, CPN1, CPSF4, CPXM2, CRAT, CRB1, CRCT1, CRIP2, CRISP3, CRISPLD2, CRNN, CRP, CRPPA, CRTAC1, CRX, CRYBG2, CRYGD, CSF1R, CSPG5, CSRP1, CSRP2, CSRP3, CST9L, CSTA, CSTB, CSTL1, CT55, CTAGE1, CTNNA2, CTNNA3, CTSF, CTSG, CXCL12, CXCL14, CXCR5, CYCS, CYLC2, CYP1A1, CYP1B1, CYP2A13, CYP2B6, CYP2W1, CYP3A43, CYP4A22, CYP4F22, CYP7A1, CYP7B1, CYRIA, CYSLTR1, CYSRT1, DAAM2, DACT3, DAO, DAOA, DAW1, DBF4, DCAF12L2, DCAF4L2, DCC, DCD, DCDC2, DCLK2, DCN, DDR2, DDX4, DDX53, DEFB118, DEFB134, DEFB4A, DENND2A, DENND2C, DEPDC1B, DEPDC4, DEPP1, DES, DEUP1, DGKK, DHRS1, DIO1, DIO2, DIRAS1, DIRAS2, DIXDC1, DLG2, DMGDH, DNA2, DNAAF11, DNAAF5, DNAAF6, DNAH12, DNAH6, DNAH8, DNAI7, DNAJB5, DNAJC22, DNAJC5G, DOC2B, DPPA4, DPPA5, DPT, DPYSL3, DSCAM, DTX1, DUOX1, DUOXA1, DUSP1, DUSP5, DYDC1, DYNC2H1, ECHDC3, ECM1, ECRG4, EDDM3A, EFCAB3, EFCAB5, EFCAB8, EFCAB9, EFEMP1, EFEMP2, EFNA3, EHD3, ELAVL2, ELFN2, ELMOD1, ELOA2, EME1, EMILIN3, EML1, EMP1, ENDOU, ENOX1, ENPP2, ENPP7, ENTPD3, ENTREP2, EPB41L2, EPB41L3, EPB41L4A, EPGN, EPHA3, EPHB6, EPPK1, EQTN, ERBB2, ERICH4, ERICH6, ERVV-1, ERVW-1, ESCO2, ETNPPL, ETV4, EVL, EVPL, EVPLL, EXD1, EYS, F13A1, F13B, F2, FABP1, FABP4, FAM107A, FAM110B, FAM110D, FAM111B, FAM124A, FAM124B, FAM131B, FAM133B, FAM13C, FAM167A, FAM180A, FAM186A, FAM194C, FAM221A, FAM25A, FAM43B, FAM47A, FAM81A, FAM81B, FAM86B1, FAM9B, FANCB, FANCD2OS, FAR2, FAT3, FAT4, FBLN5, FBN1, FBXL16, FBXL22, FBXL7, FBXO16, FBXO40, FBXO47, FCMR, FERMT2, FGA, FGB, FGD1, FGF11, FGF14, FGF23, FGF7, FGFR4, FGG, FGL2, FHL1, FIBCD1, FIGNL1, FILIP1, FLG, FLNA, FLNC, FLT3, FMO2, FN1, FNBP1, FNDC1, FNDC4, FNDC5, FNDC7, FOXD3, FOXF1, FOXI2, FOXI3, FOXJ1, FOXN4, FOXS1, FREM1, FRMD1, FSD2, FSTL3, FSTL5, FXYD1, FXYD2, FXYD6, G0S2, GABBR2, GABRA1, GABRA5, GABRA6, GABRB2, GABRR3, GADD45B, GADD45G, GADL1, GAL3ST3, GALNT13, GALNT15, GALNT17, GALP, GAPT, GARIN2, GARIN3, GAS2L1, GAS2L3, GAS7, GATA5, GATAD1, GATD3, GBP6, GC, GCM1, GCNT4, GDF10, GDF7, GDNF, GDPD4, GFRA1, GFRA2, GFRAL, GFY, GGT5, GGTLC1, GHSR, GINS1, GIP, GJA10, GJD4, GJE1, GLIS1, GLP2R, GLRA1, GLRA2, GLT6D1, GLTP, GLYATL1, GLYATL1B, GLYATL3, GNAL, GNAO1, GNG7, GNRH2, GPER1, GPIHBP1, GPM6A, GPR148, GPR151, GPR153, GPR155, GPR157, GPR19, GPR22, GPR50, GPR62, GPR83, GPR88, GPRC6A, GPSM1, GPX3, GPX5, GPX6, GRAMD1B, GRB7, GREB1L, GRIK3, GRIK5, GRIN3B, GRK7, GRM3, GRM6, GRPR, GSDMB, GSN, GSTA3, GSTM5, GSX1, GTF2H2, GTPBP10, GUCA2A, GUCY1A1, GYPA, GYPB, GYPC, GYS2, H1-5, H2AC11, H2AC12, H2AC14, H2AC16, H2AC8, H2BC11, H2BC13, H2BC14, H2BC15, H3C10, H3C11, H3C12, H3C8, H4C14, H4C6, HABP2, HABP4, HAO1, HAO2, HAVCR1, HBA2, HBE1, HBG2, HCAR1, HCK, HCN2, HCN4, HEG1, HELLS, HERC3, HES5, HHIPL1, HHLA2, HIF3A, HILPDA, HJURP, HJV, HMCN1, HMGA2, HMGB2, HMHB1, HMMR, HMX1, HNRNPA2B1, HOPX, HORMAD2, HOXA10, HOXA11, HOXA13, HOXA3, HOXA6, HOXB13, HOXC11, HOXC5, HOXD8, HPSE2, HPX, HRH2, HS6ST3, HSD11B1, HSD17B1, HSD3B1, HSD3B2, HSPA1A, HSPA2, HSPA6, HSPB2, HSPB6, HSPB7, HSPB8, HSPD1, HTR2A, HTR2B, HTR3C, HTR3E, HYAL1, HYDIN, IAPP, ID4, IFFO2, IFITM5, IFNA21, IFNK, IGF1, IGF2BP1, IGF2BP3, IGFBP1, IGFBP6, IGFN1, IGLL5, IGSF23, IL17A, IL17F, IL17RB, IL17REL, IL19, IL1RN, IL33, IL36A, INKA1, INMT, INPP5D, INSYN1, INSYN2B, IQCF1, IRAG1, IRF5, IRS2, ISX, ITGA7, ITGA8, ITGB7, ITGBL1, ITIH2, ITLN1, ITM2A, ITPR1, ITPRIP, IZUMO1R, IZUMO2, IZUMO3, IZUMO4, JAKMIP2, JAM2, JPH2, KANK2, KAT2B, KATNAL2, KAZN, KCNB1, KCNC2, KCND3, KCNH5, KCNJ6, KCNK12, KCNK13, KCNK3, KCNK9, KCNMA1, KCNMB1, KCNMB3, KCNT2, KCNV1, KCTD16, KCTD8, KIAA0408, KIF15, KIF18A, KIF18B, KIF20B, KIF2B, KIF4B, KISS1R, KIT, KL, KLF2, KLF8, KLF9, KLHDC8B, KLHL1, KLHL14, KLHL38, KLHL6, KLK12, KLK13, KLK14, KLK15, KLK5, KLK8, KNG1, KPNA7, KPRP, KRABD3, KRIT1, KRT13, KRT2, KRT23, KRT25, KRT26, KRT28, KRT39, KRT40, KRT6C, KRT78, KRT79, KRT81, KRT84, KRTAP1-1, KRTAP1-3, KRTAP3-1, KRTAP4-1, KRTAP5-3, KRTAP9-1, LACTB2, LAMA2, LAMC3, LBP, LCE3A, LCN15, LCNL1, LCT, LDB3, LDHC, LEFTY1, LGALS1, LGALS7B, LGI4, LHFPL5, LHFPL6, LILRA4, LIMS2, LIN28A, LINGO3, LINGO4, LIPC, LIPF, LIPG, LKAAEAR1, LMNB1, LMO2, LMOD1, LMOD2, LMX1A, LONRF2, LRFN5, LRP2, LRP3, LRRC14B, LRRC19, LRRC39, LRRC3C, LRRC4, LRRC4C, LRRC69, LRRC72, LRRC74A, LRRC8E, LRRD1, LRRK2, LRRN4CL, LRRTM1, LRRTM4, LRTM2, LRTM3, LSAMP, LTBP1, LVRN, LY96, LYNX1, LYPD2, LYPD3, LYPD4, LYPD5, LYVE1, LYZL1, LYZL4, MAB21L3, MAB21L4, MACROD2, MAG, MAGEA8, MAGEB1, MAGEB18, MAGEC1, MAJIN, MAL, MALRD1, MAMDC2, MANSC4, MAP10, MAP1A, MAP1B, MAP3K19, MAP6, MAP7D2, MAPK11, MAPK8IP2, MAPT, MAS1, MAST4, MAT1A, MATCAP2, MBNL3, MBOAT2, MCIDAS, MCM10, MCM7, MCM8, MED24, MEDAG, MEIOSIN, MEIS3, MEOX2, METRNL, METTL24, MEX3A, MFAP3L, MFAP5, MGAT4D, MGAT5B, MGLL, MGP, MICALL1, MICB, MIEN1, MIF, MIP, MKNK2, MKX, MMD2, MME, MMP10, MMP13, MMP26, MMRN1, MN1, MND1, MNMIP1, MNS1, MOBP, MOGAT3, MORC1, MOS, MOV10L1, MPP7, MRGPRF, MROH9, MS4A12, MS4A13, MS4A4E, MS4A5, MSH4, MSRB3, MT1A, MT1G, MT1H, MTERF1, MTFR2, MTNR1B, MTTP, MTUS2, MUC12, MUC21, MUC22, MUCL1, MYB, MYCL, MYH1, MYH11, MYH15, MYH2, MYH4, MYH8, MYL1, MYL3, MYL7, MYL9, MYLK, MYO3B, MYOC, MYOCD, MYOG, MYRFL, MYT1, N4BP3, NAA11, NAALAD2, NAALADL1, NANOGNB, NAT8, NBEAL2, NCAM1, NCAM2, NCCRP1, NCF1, NCKAP5, NCS1, NDC80, NDP, NDST1, NDST4, NEB, NEBL, NEGR1, NEIL3, NEK2, NEK3, NELL1, NEURL1, NEURL3, NEUROD1, NEUROD2, NEXMIF, NFASC, NFE2L3, NHLH2, NHLRC4, NHSL2, NIBAN1, NIBAN2, NKAIN1, NKAIN4, NKD1, NKPD1, NKX6-1, NKX6-3, NLRP1, NLRP11, NLRP12, NLRP4, NLRP6, NLRP7, NLRP8, NLRX1, NME8, NNAT, NOX1, NPAP1, NPAS4, NPDC1, NPR2, NPTX1, NPY1R, NRAP, NRP2, NRXN1, NT5C3A, NTN1, NTNG2, NTSR1, NUDT8, NUF2, NUP210L, NUP62CL, NWD2, NXF3, NXPH1, NXPH3, NYX, OBP2B, OCM, OCM2, ODAD4, OGN, OPALIN, OPN5, OPRD1, OPRM1, OR10A5, OR11A1, OR12D3, OR13D1, OR1A2, OR1L3, OR2AG2, OR2AT4, OR2B2, OR2C3, OR2D3, OR2H1, OR2L2, OR3A3, OR4C6, OR4K14, OR4K2, OR51B5, OR52B2, OR52B6, OR52E6, OR52H1, OR52N2, OR56B4, OR5A1, OR5J2, OR6S1, OR7D4, OR7G1, OR7G2, OR8A1, OR9Q1, ORM1, ORMDL3, OSR1, OTC, OTOG, OTOL1, OTOP2, OTOP3, OTULINL, OTX2, OXER1, P2RY2, P2RY8, P3H4, PABPC5, PADI1, PADI4, PAH, PALLD, PALM, PALM3, PALMD, PAPLN, PARD6B, PAX1, PAX9, PBK, PCBP3, PCDH9, PCDHA10, PCDHA4, PCDHAC2, PCDHB1, PCDHB3, PCDHGC5, PCLAF, PCP4, PCSK1N, PDE1A, PDE2A, PDE5A, PDGFA, PDGFC, PDILT, PDLIM2, PDLIM3, PDZD4, PDZK1, PDZRN3, PDZRN4, PEBP4, PEG10, PEG3, PEX1, PEX5L, PF4, PGA3, PGA5, PGBD5, PGC, PGF, PGGHG, PGM5, PHF14, PHYHIP, PHYHIPL, PI16, PIM1, PITPNM3, PITX1, PIWIL3, PKLR, PKNOX2, PLA2G12B, PLA2G2E, PLA2G4D, PLA2G5, PLAG1, PLCD1, PLCG2, PLCH2, PLD2, PLD4, PLEKHN1, PLG, PLIN1, PLIN3, PLIN4, PLN, PLP1, PLPP7, PLPPR2, PLSCR2, PLSCR5, PLXDC2, PLXNA4, PMFBP1, PNCK, PNLIP, PNLIPRP1, PNMA6A, PNMT, PODNL1, PON2, PON3, POPDC2, PORCN, POTEC, POTEM, POU3F1, PPDPFL, PPEF2, PPIAL4G, PPL, PPM1E, PPP1R12B, PPP1R14A, PPP1R1B, PPP1R3A, PPP1R3C, PPP1R3G, PPP2R2B, PRAC1, PRAMEF18, PRB3, PRDM7, PRDM9, PRELP, PRICKLE2, PRIM1, PRIMA1, PRKAR2B, PRL, PRLHR, PRODH2, PROM2, PRPS1L1, PRR23C, PRR27, PRR36, PRRT4, PRRX2, PRSS27, PRSS54, PRSS56, PRSS57, PRTFDC1, PRUNE2, PSD, PSMD3, PTCH2, PTGDS, PTGFR, PTGS1, PTH, PTH1R, PTPRS, PVALEF, PYDC2, PYGM, QPRT, R3HDML, RAB44, RAB6D, RAD51AP1, RAET1E, RAET1G, RAET1L, RAG2, RANBP17, RANBP3L, RAPSN, RARG, RARRES2, RASD2, RASGRP2, RASIP1, RASL12, RASSF5, RBL1, RBM20, RBM24, RBM46, RBM48, RBP2, RBP7, RBPJL, RBPMS2, RCAN2, RCSD1, RD3L, RDH12, RDM1, REEP1, REEP2, RELN, RET, RFPL2, RFPL4A, RFPL4B, RFTN1, RFX4, RGMA, RGN, RGS11, RGS21, RGS4, RGS9, RGSL1, RHCG, RHEX, RHO, RHOBTB3, RIMBP3, RIMS4, RLBP1, RMI2, RNASE9, RNF157, RNF180, RNF217, RNF222, RNF225, RNF43, RNFT2, ROS1, RP1L1, RPA3, RPGRIP1, RPTN, RRAD, RRAGD, RRH, RSPH10B, RSPO1, RSPO3, RTL1, RTL5, RUMY1, RUMY2, RUMY4, RUNX1T1, RXFP1, RXFP2, RXRG, RYR3, S100A12, S100A14, S100A16, S1PR1, S1PR3, SACK1G, SAG, SALL4, SAMD11, SAMD7, SASH1, SATB2, SCARA5, SCARF2, SCEL, SCGB1A1, SCIMP, SCML1, SCN11A, SCN1A, SCN1B, SCN3A, SCN4B, SCN7A, SCNN1B, SCNN1D, SCNN1G, SCRG1, SCRN1, SCTR, SCUBE1, SCUBE2, SDHAF3, SDK2, SEBOX, SEC14L2, SEL1L2, SELENOM, SELP, SEM1, SEMA3A, SEMA3F, SEMA6A, SERPINA5, SERPINA6, SERPINA9, SERPINE3, SERPINF1, SFRP5, SFTPB, SGCA, SGCD, SGO1, SH2D1B, SH3PXD2A, SHCBP1L, SHISA9, SHISAL1, SHOC1, SIGLEC8, SIGLECL1, SKA3, SLC10A1, SLC10A2, SLC10A5, SLC12A1, SLC12A6, SLC13A1, SLC13A2, SLC13A4, SLC16A12, SLC17A2, SLC17A7, SLC17A8, SLC19A3, SLC20A2, SLC22A1, SLC22A10, SLC22A11, SLC22A2, SLC22A23, SLC22A24, SLC22A7, SLC22A8, SLC22A9, SLC23A1, SLC24A3, SLC24A4, SLC25A13, SLC25A31, SLC25A52, SLC26A7, SLC27A6, SLC2A1, SLC2A12, SLC2A2, SLC2A4, SLC2A7, SLC35F4, SLC35G1, SLC36A2, SLC36A3, SLC39A12, SLC3A1, SLC47A2, SLC51B, SLC5A10, SLC5A11, SLC5A9, SLC6A1, SLC6A13, SLC6A3, SLC6A9, SLC7A13, SLC7A2, SLC7A9, SLCO1B1, SLCO1B3, SLFN13, SLIT2, SLIT3, SLITRK3, SLURP1, SMAD9, SMARCD3, SMC1B, SMCO1, SMCO2, SMIM10L2A, SMIM23, SMLR1, SMOC1, SMOC2, SMR3B, SMTN, SNAP25, SNCAIP, SNTG1, SNX10, SOAT2, SOD3, SORBS1, SORCS1, SORCS2, SOWAHB, SOX30, SPACA3, SPACA7, SPACA9, SPARCL1, SPATA22, SPATA25, SPATA3, SPATA31D1, SPATA4, SPIB, SPINK14, SPINK2, SPINK4, SPINK5, SPINK7, SPMAP1, SPMIP10, SPMIP2, SPMIP4, SPMIP5, SPMIP6, SPMIP9, SPON2, SPRR1A, SPRR2A, SPRR2F, SPRR3, SRPX2, SSC5D, SST, SSX1, SSX3, SSX5, ST8SIA5, STAC, STARD3, STK31, STRIT1, STUM, SULT1C2, SULT1C4, SULT2A1, SULT2B1, SULT6B1, SUN3, SUSD2, SVEP1, SVOP, SYCE3, SYCP1, SYDE1, SYNC, SYNGR1, SYNM, SYNPO2, SYNPO2L, SYT10, SYT5, SYT7, SYT8, TAAR5, TACC2, TACR2, TACSTD2, TAF1L, TAGLN, TAGLN3, TAL1, TAS2R13, TAS2R30, TAS2R40, TAT, TBC1D2, TBC1D30, TBX1, TBX18, TCAF2, TCAP, TCEAL2, TCF21, TCF24, TDRD15, TDRD9, TECRL, TEKT2, TENT5B, TERB1, TEX15, TEX44, TEX55, TF, TGFB1I1, TGFB2, TGFB3, TGFBR3, TGM1, THBS4, THEMIS2, THPO, THRA, TICAM1, TIGD3, TIGD4, TIMP3, TINCR, TIPE3, TKTL1, TKTL2, TLL1, TLL2, TLX1, TMC2, TMCO5A, TMEFF2, TMEM119, TMEM121, TMEM132C, TMEM179, TMEM191B, TMEM207, TMEM225, TMEM243, TMEM272, TMEM35A, TMEM40, TMEM47, TMEM52B, TMEM59L, TMEM72, TMIGD1, TMOD1, TMPRSS11B, TMPRSS12, TMPRSS15, TMPRSS5, TMPRSS7, TMSB15A, TMT1B, TNFSF8, TNNC1, TNNI2, TNS1, TNS2, TNXB, TOM1, TOM1L2, TOP2A, TOPAZ1, TP53I3, TP53INP2, TPBGL, TPD52L1, TPD52L3, TPH2, TPM2, TPO, TPPP, TPPP3, TPRG1, TPRX1, TPSB2, TPTE2, TRABD2A, TREX2, TRHR, TRIM42, TRIM60, TRIM67, TRIM7, TRIM71, TRIM75, TRIML2, TRPC5OS, TSC22D3, TSGA13, TSPAN11, TSPAN13, TSPAN16, TSPO, TSPOAP1, TTC22, TTC29, TTC34, TTC7B, TTC9, TTR, TUBA3C, TUBB2A, TUBB2B, TULP2, TUSC1, TXNIP, UGT1A4, UGT1A8, UGT2B15, UGT3A1, UGT3A2, UGT8, UNC13C, UNC45B, UNC5B, UPK1A, UPK3A, UPK3B, URAD, USH1G, USH2A, USP26, USP50, VCX2, VEGFD, VENTX, VIP, VIT, VLDLR, VN1R2, VNN1, VPREB3, VPS50, VSIG10L, VSIG8, VSX1, VTN, VWA3A, VWCE, WDFY4, WDR17, WDR38, WDR64, WEE2, WFDC12, WFDC6, WFDC8, WIPF3, WNT8B, WSCD2, XAGE2, XCR1, XIRP2, XRCC2, XRCC4, YPEL1, ZBED3, ZBTB16, ZC3H11D, ZCCHC24, ZDHHC22, ZFAND2A, ZFP28, ZFP42, ZIM2, ZIM3, ZMAT5, ZNF135, ZNF185, ZNF195, ZNF214, ZNF239, ZNF382, ZNF385B, ZNF385D, ZNF425, ZNF426, ZNF467, ZNF471, ZNF479, ZNF486, ZNF492, ZNF525, ZNF534, ZNF536, ZNF540, ZNF577, ZNF578, ZNF614, ZNF677, ZNF679, ZNF695, ZNF716, ZNF729, ZNF735, ZNF761, ZNF804B, ZNF99, ZNRF4, ZP2, ZP4, ZPBP2, ZPLD1, ZSCAN18, ZSCAN5B, ZSCAN5C
